Source: Rummagene, which extracts columns of genes from supplementary tables. Genes are given as human symbols even where the study used another organism, and not in the table's order.

Genes (8): CCND1 CCNE1 CDKN1A ASB9 GAPDH CDK4 CLOCK CCNB1
Column: 40104_2023_Article_884.nxml--Designation; 40104_2023_Article_884.pdf-2-Designation
Caption: conditions and the primer sequences used for RT-qPCR were displayed in Tables 2 and **3**  Primer sequences for real-time quantitative PCRGAPDHCLOCKCCNB1CCND1CCNE1CDK1CDK4ASB9

Genes (8): CCND1 ASB9 CCNB1 CCNE1 GAPDH CDK1 CLOCK CDK4
Column: 40104_2023_Article_884.nxml--Gene_name; 40104_2023_Article_884.pdf-4-Gene_name
Caption: conditions and the primer sequences used for RT-qPCR were displayed in Tables 2 and **3**  Primer sequences for real-time quantitative PCRGAPDHCLOCKCCNB1CCND1CCNE1CDK1CDK4ASB9

Paper: PMC10245596
